Paper: PMC10501040
Gene lists read by software from the paper's tables and supplementary files (Rummagene). Names were converted to human gene symbols, whatever the organism studied; row order is not kept.

Column: 44192_2022_9_MOESM2_ESM.xlsx-SuppMatTable4_PTSD_ModuleGenes-Table_S4_PTSD_Defined_modules_identified_in_CEMITool_analysis
Caption: Supplementary file2 (XLSX 2860 KB)
Genes (790): ABCA1, ABCC3, ABCC4, ABCG1, ABHD13, ACCS, ACP5, ACRBP, ACSS3, ADAM28, ADAMTSL4, ADGRE1, ADGRE2, ADGRG1, ADGRG5, ADIPOR1, ADM, AFDN, AFF2, AFF3, AHI1, AHR, AHSP, AIF1, AIM2, AKAP19, ALAS2, ALDH1A1, ALDH5A1, ALPL, ANK1, ANK3, ANKH, ANKRD36B, ANKRD49, ANP32B, ANP32E, ANPEP, ANXA1, ANXA3, AP1S2, AP2A1, APBA2, APOBEC3C, APOBR, APOL1, ARHGEF12, ARL4A, ARRDC4, ASCC2, ASNSD1, ATP5F1E, ATP5MJ, ATP6V1G1, B2M, B3GAT1, BACH2, BAG1, BAG6, BANK1, BBOF1, BCL2A1, BCL2L1, BCL3, BHLHE40, BLK, BLNK, BLOC1S2, BLVRB, BNIP3L, BPGM, BSG, BST2, BTLA, BTNL8, C12orf75, C1orf21, C3AR1, C9orf78, CA1, CA2, CACNA1E, CACNA1I, CAMK1, CAMTA2, CAPG, CAPZA2, CARD16, CARM1, CARMIL1, CASP3, CASP5, CAT, CAVIN2, CCDC141, CCDC18, CCDC82, CCR1, CCR3, CCR5, CCR7, CD101, CD163, CD180, CD22, CD24, CD274, CD300E, CD36, CD38, CD3E, CD4, CD52, CD79A, CD79B, CD8A, CD8B, CD9, CDA, CDC34, CDCA7L, CDKN1A, CEACAM1, CENPK, CEP19, CEP78, CFD, CHI3L1, CHML, CHMP5, CHPT1, CIMAP1B, CISD2, CKAP4, CLC, CLCN4, CLEC12A, CLEC2B, CLEC4D, CLEC4E, CLU, CMKLR1, CMPK2, CMTM2, CNOT3, CNPPD1, CNR2, COASY, COL18A1, COL19A1, COL6A2, COPS2, COX6C, COX7A2, COX7C, COXFA4, CPNE5, CPVL, CRAT, CREG1, CRISPLD2, CRTC2, CSF1R, CST7, CSTB, CTDSPL, CTSW, CTTN, CX3CR1, CXCL16, CXCL5, CXCR5, CYBRD1, CYP1B1, CYP27A1, CYSLTR2, DAB2, DBI, DCAF12, DDX60, DHRS9, DHX58, DMTN, DNAJA4, DNAJB2, DNAJC6, DOCK4, DPM1, DPM2, DRAP1, DSC2, DTHD1, E2F2, ECSIT, EEF1B2, EIF1, EIF2AK1, EIF2AK2, EIF3E, ELAPOR1, ELMOD2, ELOB, ELOF1, ELOVL7, EMC3, ENC1, ENPP4, EOMES, EPB41, EPB41L3, EPB42, EPHB4, EPHX2, EPN2, EPSTI1, ERAP2, ESCO1, EVI2A, EVI2B, F13A1, F2R, F2RL1, FAM117A, FANCA, FAXDC2, FBXL13, FBXO7, FCER1G, FCGR1A, FCGR2B, FCGR3A, FCGR3B, FCRL1, FCRL2, FCRL3, FCRL5, FCRL6, FCRLA, FECH, FGFBP2, FHIT, FHL1, FHL3, FIS1, FKBP8, FLACC1, FMN1, FOS, FOXO3, FOXO4, FRMD4A, FURIN, GABBR1, GAPT, GASK1B, GATA1, GBP1, GBP3, GBP4, GBP5, GDPD5, GFI1B, GFOD1, GFUS, GID4, GIMAP2, GIMAP7, GLRX5, GM2A, GMFB, GMPR, GNA12, GNAZ, GNG11, GNLY, GOLGA8B, GPR141, GPR146, GPR160, GPR171, GPX1, GRAMD1C, GRB10, GRINA, GSK3A, GSKIP, GSPT1, GUCD1, GUK1, GYPB, GYPC, GZMA, GZMB, GZMH, GZMK, H1-0, H1-5, H2AC11, H2AC20, H2BC11, H2BC26, H2BC4, H2BC7, H2BC9, H3C10, H4C2, H4C3, H4C6, HAGH, HBA1, HBA2, HBD, HBG2, HBM, HCAR3, HDGF, HEBP2, HELZ2, HEMGN, HERC5, HERC6, HINT1, HIP1, HIVEP3, HLA-DQA1, HLA-DQB1, HLA-DRB1, HLA-DRB5, HMGB2, HMOX1, HNRNPA1, HNRNPH3, HOPX, HSP90AA1, HSPA1A, IDI1, IFI35, IFI44, IFI44L, IFI6, IFIH1, IFIT1, IFIT1B, IFIT2, IFIT3, IFIT5, IFITM1, IFITM2, IFITM3, IGF2BP2, IKZF2, IL18RAP, IL1RN, IL2RG, IL32, IL5RA, INF2, IQCN, IRF7, ISCA1, ISG15, ITGA2B, ITGB3, ITM2C, JAKMIP1, JAKMIP2, JAM3, JAZF1, JCHAIN, JUND, KCNE1, KDM6B, KIAA1958, KIF20B, KLF1, KLRB1, KLRF1, KLRG1, KRCC1, KREMEN1, KRT1, KRT23, LAP3, LGALS3, LGALS9, LGALSL, LHFPL2, LILRA1, LILRA5, LILRA6, LIN7A, LOC400499, LPAR6, LRP1, LRRC37A2, LRRN3, LTBP1, LTF, LY6E, LY96, LYL1, LYSMD3, MAF1, MAK, MANEA, MANSC1, MAP2K3, MAP3K7CL, MARCHF2, MARCHF8, MATK, MBD6, MBNL3, MCOLN1, MFAP3L, MGAM2, MILR1, MIMS2, MKI67, MKRN1, MMD, MMP9, MPP1, MPZL1, MRC2, MRPL50, MS4A1, MS4A14, MT-ATP6, MT-CO1, MT-CO2, MT-CO3, MT-CYB, MT-ND1, MT-ND2, MT-ND3, MT-ND4, MT-ND5, MTARC1, MX1, MXI1, MXRA7, MYADM, MYBL1, MYL12B, MYL4, MYL6, MYLK, MYO15B, MYO1E, MYOF, NAIP, NAPRT, NATD1, NBPF1, NBPF26, NBPF3, NCAM1, NCOA6, NDUFA1, NDUFA5, NELL2, NFIC, NFIX, NFXL1, NIBAN3, NINJ2, NKG7, NLRP6, NOD2, NPIPB4, NPRL3, NRGN, NSA2, NTNG2, NUCLEOLIN, OAS1, OAS2, OAS3, OASL, ODC1, OPTN, OR2W3, OSBP2, OSBPL10, P2RY14, PADI2, PADI4, PAM, PAPSS1, PARP12, PARP14, PARP9, PATL2, PAX5, PBX1, PCDH9, PDE5A, PDK2, PDK4, PDLIM1, PDPR, PDZD4, PDZK1IP1, PF4, PFDN5, PGRMC1, PHACTR1, PHACTR4, PI3, PIGC, PIK3C2B, PIM1, PINK1, PIP4K2A, PITHD1, PLAGL2, PLB1, PLEKHG1, PLPPR2, PLSCR1, PML, PNPLA2, PNPT1, POLL, POLR2J3, POU2AF1, PPBP, PPP2R5B, PPT1, PRAM1, PRDX2, PRDX6, PRF1, PRKACA, PRKAR2B, PRMT2IP, PRR12, PRRG4, PRSS23, PSME3, PSMF1, PTGDR, PTGS1, PTGS2, PTPN13, PTPRM, R3HDM4, RAB27B, RAB2B, RAD23A, RANBP10, RAP2A, RBAK, RBM38, RFX2, RGCC, RGL4, RGS10, RGS18, RHOBTB3, RHOU, RIGI, RILP, RIOK3, RNASE6, RNF10, RNF11, RNF123, RNF14, RNF187, ROGDI, RPIA, RPL11, RPL21, RPL23, RPL24, RPL27, RPL28, RPL30, RPL31, RPL34, RPL35, RPL35A, RPL36AL, RPL39, RPL41, RPL6, RPL7, RPL9, RPLP1, RPS15A, RPS16, RPS17, RPS18, RPS20, RPS21, RPS23, RPS24, RPS25, RPS26, RPS27, RPS27A, RPS29, RPS3A, RPS7, RSAD2, RSL24D1, RTKN2, RTN1, RUNDC3A, S100A11, S100A12, S100A8, S100A9, S1PR5, SAMD9, SAMD9L, SCARF1, SCIMP, SELENBP1, SELENOK, SELP, SETD1B, SGMS2, SH2D1A, SH2D1B, SH2D2A, SH3BGRL2, SHARPIN, SHTN1, SIAH2, SIDT2, SIGLEC9, SIRAL2, SIRPB1, SLC12A7, SLC14A1, SLC1A5, SLC24A4, SLC25A29, SLC25A39, SLC2A1, SLC30A1, SLC38A5, SLC48A1, SLC4A1, SLC6A8, SLC7A5, SLFN12, SMIM5, SMOX, SMPD3, SNCA, SNED1, SNRPD2, SNX22, SNX3, SOCS3, SOX6, SPARC, SPECC1, SPON2, SPTA1, SPTB, SRGN, SRP14, SRP9, SRRD, SRRM2, ST6GALNAC4, ST8SIA1, STAB1, STAT2, STIL, STK11, STMP1, STOM, STON2, STRADB, SUB1, SULT1A1, SVIP, SWT1, SYTL2, TAF7, TAL1, TANGO2, TBC1D22B, TBCEL, TBX21, TCL1A, TEC, TENM1, TENT5C, TESC, TFDP1, TFEC, THBD, THBS1, TIMP2, TLR5, TMA7, TMCC2, TMCO1, TMEM164, TMEM273, TMEM63B, TMOD1, TMX1, TNFAIP6, TNFRSF13C, TNFSF13B, TNS1, TOMM7, TOR1B, TP53I11, TPP1, TPT1, TRABD2A, TRAK2, TRAT1, TREML1, TRIM10, TRIM22, TRIM5, TRIM58, TRIM66, TSHZ2, TSPAN2, TSPAN33, TSPAN5, TTC16, TTLL4, TTN, TTYH3, TUBB1, TWF1, TXN, UBB, UBE2L6, UBE2O, UBXN6, UCP2, UQCRB, UQCRH, USP12, VASH1, VBP1, VCF1, VNN1, VNN2, VRK1, WARS1, WAS, WBP2, WLS, XAF1, XK, XRRA1, YBX1, YBX3, YOD1, ZBP1, ZBTB16, ZBTB41, ZCCHC2, ZER1, ZMAT2, ZNF100, ZNF117, ZNF14, ZNF154, ZNF22, ZNF268, ZNF28, ZNF429, ZNF480, ZNF496, ZNF525, ZNF594, ZNF600, ZNF66, ZNF708, ZNF714, ZNF718, ZNF721, ZNF765, ZNF83, ZNF845

Column: 44192_2022_9_MOESM2_ESM.xlsx-SuppMatTable5_PD_ModuleGenes-Table_S5_PD_Defined_modules_identified_in_CEMITool_analysis
Caption: Supplementary file2 (XLSX 2860 KB)
Genes (760): ABCA1, ABCA7, ABCC3, ABCC4, ABHD13, ACCS, ACP5, ACRBP, ADAM28, ADGRE1, ADGRG1, ADIPOR1, ADM, AFAP1, AFDN, AFF2, AFF3, AGAP1, AHSP, AIF1, AIM2, AKAP19, AKAP7, ALAS2, ALDH5A1, ALPL, ANK1, ANK3, ANKH, ANKRD9, ANO9, ANPEP, ANXA1, ANXA3, AP1S2, AP2A1, APOBR, ARHGEF12, ARL4A, ARL5B, ARRDC4, ASAP1, ASCC2, ASF1B, ASNSD1, ATG16L2, ATP5MJ, ATP6V1G1, AUTS2, B2M, B3GAT1, BAG1, BAG6, BAIAP3, BANK1, BBOF1, BBS10, BCL2A1, BCL2L1, BCL9L, BLK, BLOC1S2, BLVRB, BMP6, BNIP3L, BPGM, BSG, BTLA, BTN3A2, C1GALT1C1, C1orf198, C1orf21, C9orf72, C9orf78, CA1, CA2, CACNA1I, CALM2, CAPS, CAPZA2, CARD16, CARD19, CARM1, CARMIL1, CASP5, CAVIN2, CCDC126, CCDC141, CCDC18, CCDC82, CCL5, CCR1, CCR3, CD101, CD151, CD180, CD22, CD24, CD274, CD302, CD36, CD38, CD3D, CD52, CD69, CD79A, CD79B, CD8A, CD8B, CD9, CD93, CDA, CDC34, CDC42BPA, CDK10, CDYL, CEP162, CFD, CHI3L1, CHML, CHMP5, CIMAP1B, CISD2, CLC, CLCN4, CLEC12A, CLEC2B, CLEC4D, CLEC4E, CLIC4, CLSTN3, CLU, CMKLR1, CMPK1, CMPK2, CMTM2, CNIH1, CNTLN, COL18A1, COL19A1, COL6A2, COPS2, COX6C, COX7B, COX7C, COXFA4, CR1L, CRAT, CREB5, CSF1, CSNK1G3, CSTA, CTDSPL, CTNNAL1, CTTN, CXCL16, CXCR5, CYP1B1, CYSLTR2, CYTH3, DAB2, DBI, DCAF12, DCK, DCUN1D1, DCXR, DDIT4, DDX60, DDX60L, DHRS9, DHX58, DMTN, DNAJA4, DNAJB14, DNAJB2, DNAJC6, DNM3, DOCK4, DPM2, DSC2, DST, DTHD1, DUSP2, E2F2, EEF1B2, EIF2AK1, EIF2AK2, EIF3E, ELAPOR1, ELOB, ELOF1, ELOVL7, EMC3, ENC1, EOMES, EPB41, EPB42, EPHB4, EPSTI1, ERAP2, ERBB2, ERH, ESCO1, EVI2A, EVI2B, EXOC6, F13A1, FAM13A, FAM8A1, FAXDC2, FBXO11, FBXO7, FCER1A, FCER1G, FCGBP, FCGR1A, FCGR2B, FCGR3A, FCGR3B, FCHO2, FCRL1, FCRL2, FCRL3, FCRL5, FCRL6, FCRLA, FECH, FFAR2, FGFBP2, FHL1, FKBP5, FKBP8, FLACC1, FMN1, FOLR3, FOXO4, FPGT, FRMD4A, FURIN, FUZ, GABBR1, GAPT, GASK1B, GATA1, GBP1, GBP5, GCNT4, GFI1B, GFUS, GLRX5, GM2A, GMFB, GMFG, GMPR, GNA12, GNAZ, GNG11, GNLY, GOLGA8B, GOLT1B, GP9, GPR146, GPR160, GPR68, GPX1, GPX4, GRAMD1C, GRINA, GSDMB, GSE1, GSPT1, GUCD1, GUCY1B1, GUK1, GYPB, GYPC, GZMA, GZMB, GZMH, GZMK, GZMM, H1-0, H1-5, H2BC26, H4C2, H4C6, HAGH, HAT1, HBA1, HBA2, HBB, HBD, HBG1, HBG2, HBM, HBQ1, HDGF, HEBP2, HEMGN, HERC5, HERC6, HGF, HINT1, HIP1, HLA-DQA1, HLA-DQB1, HLA-DRB5, HMBS, HMGB2, HNMT, HPS1, HSP90AA1, HSPA1A, IFI35, IFI44, IFI44L, IFI6, IFIH1, IFIT1, IFIT1B, IFIT2, IFIT3, IFIT5, IFITM3, IFNGR1, IGF2BP2, IL11RA, IL18RAP, IL1RN, IL32, IL5RA, IL6ST, IRF7, ISG15, ITGA2B, ITGB3, ITGB5, ITM2B, JAM3, JCHAIN, KANK2, KCNC4, KCNJ15, KDM6B, KIAA0825, KIF20B, KLC3, KLF1, KLRB1, KLRD1, KLRG1, KMT2B, KMT2D, KRCC1, KREMEN1, KRT1, KRT23, KYNU, LCORL, LENG8, LGALS12, LGALS3, LGALS3BP, LGALSL, LILRA5, LILRA6, LILRB2, LIN7A, LIPN, LMBRD1, LNPK, LOC400499, LPAR2, LPAR6, LRP1, LRRK2, LTBP1, LTBP3, LTF, LY6E, LYL1, LYSMD3, LYZ, MAF1, MAP2K3, MAP3K7CL, MARCHF2, MARCHF8, MARCKS, MATK, MBD6, MBNL3, MBOAT2, MCOLN1, MED25, MEGF6, MFAP3L, MFSD2B, MGLL, MICAL2, MIMS2, MIS18BP1, MKI67, MKRN1, MMD, MMP25, MMP9, MMRN1, MNDA, MORC3, MPP1, MPZL1, MRC2, MS4A1, MT-ATP6, MT-CO1, MT-CO2, MT-CO3, MT-CYB, MT-ND1, MT-ND4, MT-ND5, MTARC1, MX1, MXI1, MXRA7, MYADM, MYL4, MYL6, MYLK, MYO1E, MYOF, NAIP, NAMPT, NATD1, NBN, NBPF19, NBPF26, NCAM1, NCAPG2, NDUFA1, NDUFA5, NDUFA6, NDUFS5, NEDD4L, NEIL2, NFE2, NFIX, NFXL1, NIBAN3, NINJ2, NKG7, NMUR1, NOD2, NPRL3, NRGN, NT5C3A, NTNG2, NUDCD1, NUSAP1, OAS1, OAS2, OAS3, OASL, OBSCN, ODC1, OPTN, OR2W3, OSBP2, OSBPL10, OSGIN2, OST4, P2RY14, PABPC1L, PADI2, PAIP2, PAM, PAPSS1, PARP14, PARP9, PAX5, PBX1, PCDH9, PCMTD1, PCSK6, PCTP, PDCD10, PDE5A, PDGFD, PDK2, PDK4, PDZD4, PDZK1IP1, PF4, PFDN5, PGGHG, PGLYRP1, PGRMC1, PHOSPHO1, PID1, PIGC, PIM1, PITHD1, PLB1, PLEK2, PLEKHG1, PLSCR1, PLVAP, PLXNA3, PNPLA2, POLL, POMP, POU2AF1, POU5F2, PPBP, PPDPF, PPP1CB, PPP2R5B, PPT1, PRDX2, PRDX5, PRDX6, PRF1, PRKACA, PRKAR2B, PRMT2IP, PRR12, PRSS23, PSMA4, PSMF1, PTBP2, PTGDR, PTGDR2, PTGS1, PTPN13, PTPN23, PTPRA, PTPRM, R3HDM4, RAB11B, RAB11FIP5, RAB27B, RAB2B, RAD23A, RALGPS2, RANBP10, RAP1B, RBM38, RGS10, RGS18, RGS2, RHOBTB3, RHOC, RIGI, RILP, RNASE2, RNASE6, RNF10, RNF11, RNF123, RNF138, RNF187, ROGDI, RPAP3, RPIA, RPL11, RPL21, RPL23, RPL24, RPL26, RPL27, RPL30, RPL31, RPL34, RPL35, RPL35A, RPL39, RPL41, RPL6, RPL7, RPL9, RPS11, RPS15A, RPS17, RPS18, RPS20, RPS21, RPS24, RPS25, RPS26, RPS27, RPS29, RPS3A, RPS6, RPS7, RSAD2, RSL24D1, RUNDC3A, S100A11, S100A12, S100A8, S100A9, S1PR5, SAMD9, SAMD9L, SAMSN1, SCARF1, SELENBP1, SELP, SESTD1, SETD1B, SF3B6, SGK1, SGMS2, SH2D1B, SH3BGRL2, SHARPIN, SIAH2, SIDT2, SIGLEC10, SIRAL2, SLC14A1, SLC1A5, SLC25A39, SLC25A46, SLC38A5, SLC48A1, SLC4A1, SLC66A2, SLC67A2, SLC6A8, SLC7A5, SLC9A1, SLPI, SMCHD1, SMIM5, SMOX, SMPD3, SNCA, SNED1, SNX13, SNX3, SOX6, SPARC, SPECC1, SPN, SPON2, SPOPL, SPTA1, SPTB, SRGN, SRP14, SRP9, SRRD, SRRM2, SSB, ST6GALNAC4, STARD4, STAT1, STIL, STK11, STON2, STRADB, SUB1, SULT1A1, SULT1B1, SUZ12, SWT1, SYTL2, TAFA2, TBC1D32, TBK1, TBX21, TCL1A, TENM1, TENT5C, TESC, TFEC, TGM2, THAP5, THBS1, THOC7, TLR7, TMA7, TMCC2, TMEM123, TMEM164, TMEM167A, TMEM170B, TMEM204, TMEM273, TMEM63B, TMOD1, TMX3, TNFAIP6, TNFRSF25, TNFSF13B, TNS1, TOMM7, TPD52, TPST1, TPT1, TRAM1, TREML1, TRIM10, TRIM58, TRPM2, TSHZ2, TSPAN18, TSPAN5, TSPOAP1, TTC16, TTN, TUBB1, TUBB2A, TXK, TXN, TXNDC16, TXNDC9, TYROBP, UBA6, UBAP2, UBB, UBE2D1, UBE2O, UBLCP1, UBXN6, UQCRB, USP12, USP15, VASH1, VCAN, VNN1, VNN2, VPS26A, VRK1, WARS1, WASHC4, WDR89, WLS, XAF1, XK, XRRA1, YBX1, YBX3, YOD1, ZBTB16, ZBTB41, ZCCHC2, ZER1, ZGRF1, ZMAT2, ZNF100, ZNF117, ZNF429, ZNF518A, ZNF654, ZNF721, ZNF845, ZNF92

Column: 44192_2022_9_MOESM2_ESM.xlsx-SuppMatTable6_SCZ_ModuleGenes-Table_S5_Schizophrenia_Defined_modules_identified_in_CEMITool_analysis
Caption: Supplementary file2 (XLSX 2860 KB)
Genes (845): ABCA5, ABCC3, ABCC4, ABHD13, ACP5, ACRBP, ACSL6, ADAM28, ADAMTSL4, ADGRE1, ADGRG1, ADGRG5, ADIPOR1, ADM, AFAP1, AFDN, AHSP, AKAP19, ALAS2, ALDH1A1, ALDH5A1, ALG10B, ALG6, ALPL, ANK1, ANKH, ANKRD12, ANKRD36B, ANKRD49, ANKRD9, ANP32E, ANXA1, ANXA3, AP1S2, AP2A1, AP2S1, APOL1, APOL6, ARHGEF12, ARID1A, ARL14EP, ARL4A, ARL5A, ARL5B, ARL6IP1, ARRDC4, ASCC2, ATF7, ATG16L2, ATG4C, ATP5F1E, ATRX, ATXN2L, B3GAT1, BAG1, BAIAP3, BANK1, BBOF1, BBS10, BCL2A1, BCL2L1, BCL3, BCL9L, BIRC2, BIRC3, BLVRB, BMP6, BNIP3L, BPGM, BSG, BTF3, BTLA, BTN3A2, C1GALT1, C1orf198, C1orf21, C21orf91, C3AR1, C9orf72, C9orf78, CA1, CA2, CALM2, CAMTA2, CAPZA2, CARM1, CARNMT1, CASD1, CAT, CAVIN2, CCDC18, CCDC186, CCDC82, CCN3, CCR1, CCR3, CCR5, CD151, CD22, CD24, CD274, CD302, CD36, CD52, CD8A, CD93, CDC34, CDKN1A, CEACAM1, CEACAM4, CEBPD, CEP162, CEP290, CFD, CHI3L1, CHIC1, CHML, CHMP2B, CHMP5, CHPT1, CIMAP1B, CIRSR, CISD2, CLC, CLCN4, CLEC12A, CLEC2B, CLEC4E, CLIC4, CLSTN3, CLU, CMC1, CMIP, CMKLR1, CMPK1, CMPK2, CMTM2, CNPPD1, COL18A1, COL19A1, COL6A2, COPS2, COX7C, CR1L, CRAT, CREG1, CSGALNACT1, CST7, CTBS, CTDSPL, CTNNAL1, CTSW, CTTN, CUL5, CX3CR1, CXCL16, CXCR6, CYP1B1, CYP27A1, CYSLTR2, DCAF12, DCK, DCUN1D1, DDIT4, DDX11, DDX60, DDX60L, DEK, DHRS9, DMTN, DNAJA1, DNAJB14, DNAJC6, DPM2, DPY19L4, DSC2, DTHD1, DUSP2, E2F2, EIF1AX, EIF1B, EIF2AK1, EIF2AK2, EIF3J, ELAPOR1, ELMOD2, ELOB, ELOF1, ELOVL7, EMB, EMC2, EMC3, ENC1, ENPP4, EPB41, EPB42, EPHB4, EPSTI1, ERAP2, ERBB2, ERGIC2, ESCO1, ETNK1, EVI2A, EVI2B, EXOC5, EXOC6, F13A1, F2RL1, FAM117A, FAM3C, FAM8A1, FAR1, FAXDC2, FBXL13, FBXO11, FBXO7, FCGBP, FCGR1A, FCGR3A, FCRL1, FCRL5, FCRL6, FECH, FGFBP2, FGL2, FKBP5, FKBP8, FLACC1, FMN1, FOLR3, FOS, FOXN2, FOXO3, FPGT, FRA10AC1, FRMD3, FRMD4A, FTL, GAA, GABARAPL2, GABBR1, GABPA, GAPT, GASK1B, GATA1, GATA2, GBP1, GBP4, GBP5, GCA, GCC2, GDPD5, GFUS, GLRX5, GMFB, GMPR, GNA12, GNAZ, GNG11, GNLY, GOLGA8B, GOLT1B, GP9, GPR146, GPR160, GPX1, GPX4, GRAMD1C, GRINA, GSE1, GSPT1, GTF2A1, GUCD1, GUK1, GYPB, GYPC, GZMA, GZMB, GZMH, GZMK, H1-0, H1-5, H2BC26, H3C10, H4C2, H4C3, H4C4, HAGH, HAUS3, HBA1, HBA2, HBB, HBD, HBG1, HBG2, HBM, HBQ1, HCAR3, HCFC1, HDC, HDGF, HELZ2, HEMGN, HERC5, HIP1, HIVEP3, HLA-DQA1, HLA-DQB1, HLA-DRB5, HOPX, HPS1, HSPA1A, HSPA1B, IFI35, IFI44, IFI44L, IFI6, IFIH1, IFIT1, IFIT1B, IFIT2, IFIT3, IFIT5, IFITM1, IFITM3, IFNGR1, IGF2BP2, IKZF2, IL18RAP, IL2RB, IL33R, IL5RA, INF2, IPMK, IRF7, ISCA1, ISG15, ITGA2B, ITGB3, ITGB5, JAKMIP1, JAM3, JAZF1, JCHAIN, JUND, JUP, KANK2, KCNE1, KDM6B, KIAA1958, KIF20B, KIF27, KLC3, KLF1, KLHDC8B, KLRB1, KLRD1, KMT2B, KMT2D, KPNA5, KRAS, KREMEN1, KRT1, KRT23, KYAT3, LAP3, LARP7, LCORL, LDLR, LENG8, LEPR, LGALS12, LGALS3, LHFPL2, LILRA1, LILRA5, LILRA6, LIN7A, LIN7C, LMBRD1, LMBRD2, LMNA, LOC400499, LPAR6, LRP1, LRRC58, LRRN3, LTBP1, LTBP3, LTF, LY6E, LYL1, LYPLAL1, LYSMD3, LYZ, MAF1, MANEA, MAP2K3, MAP3K7CL, MARCHF1, MARCHF2, MARCHF8, MARCKS, MBD6, MBNL3, MBOAT2, MCOLN1, MEGF6, METTL9, MFAP3L, MFSD2B, MGLL, MICAL2, MIER1, MIMS2, MIS18BP1, MKRN1, MLC1, MLXIP, MMD, MMP25, MMP9, MMRN1, MNDA, MPP1, MPZL1, MRC2, MS4A1, MT-ATP6, MT-CO1, MT-CO2, MT-CO3, MT-CYB, MT-ND1, MT-ND3, MT-ND4, MT-ND5, MX1, MXI1, MXRA7, MYADM, MYBL1, MYL4, MYLK, MYOF, MZT2B, NAIP, NAMPT, NAPRT, NBN, NBPF26, NCAM1, NCOA4, NCOR2, NDST1, NEDD4L, NEK7, NFIX, NFXL1, NINJ2, NKG7, NMI, NOD2, NPRL3, NRGN, NT5C3A, NT5E, NTNG2, NUDT4, NUSAP1, OAS1, OAS2, OAS3, OASL, OAT, OAZ1, OBSCN, ODC1, OGFRL1, OR2W3, OSBP2, OSBPL8, P2RY14, PADI2, PADI4, PAM, PAPSS1, PARP14, PARP9, PAX5, PBX1, PCDH9, PDE5A, PDK2, PDK4, PDLIM1, PDZK1IP1, PF4, PGLYRP1, PHOSPHO1, PID1, PIGC, PIM1, PIP4K2A, PIP5K1C, PITHD1, PITPNM2, PLAGL2, PLB1, PLEK2, PLSCR1, PLXND1, PML, PNPLA2, POLL, POLR2A, PPBP, PPDPF, PPIG, PPIP5K2, PPP1CB, PPP2R3C, PPP2R5B, PPP3R1, PPP4R2, PPT1, PRAM1, PRDX2, PRDX6, PRF1, PRKAR2B, PRMT2IP, PROK2, PRPF40A, PRR12, PRRG4, PRSS23, PSMF1, PTAR1, PTBP2, PTEN, PTGDR2, PTGES3, PTGS1, PTMS, PTP4A1, PTPN13, PTPN23, PTPRM, PUS7L, PYROXD1, R3HDM4, RAB11B, RAB18, RAB27B, RAB2B, RAB44, RAB8B, RAD23A, RALGPS2, RANBP10, RB1, RBM27, RBM38, RBM43, RCHY1, RECQL, RESF1, RGCC, RGS10, RGS18, RIGI, RILP, RIOK2, RIOK3, RIPOR1, RNASE2, RNASE6, RNF10, RNF11, RNF138, RNF14, RO60, ROGDI, RPAP3, RPIA, RPL11, RPL13, RPL21, RPL23, RPL27, RPL30, RPL31, RPL34, RPL35A, RPL36AL, RPL39, RPL41, RPL7, RPL9, RPS12, RPS14, RPS15A, RPS17, RPS18, RPS21, RPS23, RPS25, RPS26, RPS27, RPS29, RPS3A, RPS5, RPS7, RPS9, RRM2B, RSAD2, RSL24D1, RTN1, RUNDC3A, S100A12, S100A8, S100A9, S1PR5, SAMD9, SAMD9L, SAMTOR, SCAMP1, SCARF1, SDHD, SEC62, SELENBP1, SELENOK, SELP, SEMA4A, SEPTIN5, SERF2, SESN3, SETD1B, SGMS2, SH2D2A, SH3BGRL, SH3BGRL2, SH3PXD2A, SHARPIN, SIAH2, SIDT2, SIRAL2, SIRPG, SKAP2, SKI, SLC12A7, SLC14A1, SLC1A5, SLC24A4, SLC25A29, SLC25A37, SLC25A39, SLC25A40, SLC25A46, SLC29A1, SLC30A1, SLC38A5, SLC48A1, SLC4A1, SLC4A10, SLC66A2, SLC6A8, SLC7A5, SLC9A1, SLCO4C1, SLFN12, SMARCAD1, SMC3, SMC5, SMC6, SMCHD1, SMIM5, SMOX, SMPD3, SNCA, SNED1, SNRNP48, SNRPD2, SNX10, SNX13, SNX3, SNX6, SOCS3, SOX6, SPARC, SPCS3, SPECC1, SPON2, SPOPL, SPTA1, SPTB, SRC, SRGN, SRP9, SRRM2, SSB, ST6GALNAC4, STAB1, STAG2, STARD4, STAT1, STIL, STMP1, STOM, STON2, STRADB, STXBP3, STYX, SUB1, SULT1A1, SVIP, SWT1, SYNCRIP, TAF1D, TAL1, TBCEL, TBK1, TBPL1, TBX21, TCL1A, TENT5C, TESC, TFDP1, TFEC, TGFB1, TGM2, THAP5, THBD, THBS1, TLR2, TM9SF3, TMCC2, TMED5, TMEM106B, TMEM123, TMEM167A, TMEM170B, TMEM273, TMEM63B, TMOD1, TMTC3, TMX1, TMX3, TNFAIP6, TNFSF13B, TNRC18, TNS1, TOMM7, TPD52, TPP1, TPST1, TPT1, TRAK2, TREML1, TRIM10, TRIM22, TRIM58, TRIP11, TRMT13, TRPM2, TSPAN2, TSPAN33, TSPAN5, TSPOAP1, TTC14, TTC38, TTYH3, TUBB1, TUBB2A, TWF1, TXN, U2SURP, UBA52, UBA6, UBB, UBE2D1, UBE2K, UBE2O, UBE2W, UBL5, UBXN6, UCHL5, UCP2, UEVLD, UFL1, UQCRB, USP1, USP12, USP15, VAMP4, VASH1, VCF1, VNN1, VPS26A, WARS1, WASHC4, WLS, WNK1, XAF1, XK, XRRA1, YBX1, YBX3, YOD1, ZBP1, ZBTB16, ZBTB33, ZBTB41, ZCCHC2, ZDHHC21, ZER1, ZFYVE16, ZMAT2, ZMIZ1, ZMIZ2, ZMYM1, ZNF100, ZNF107, ZNF117, ZNF138, ZNF154, ZNF254, ZNF28, ZNF429, ZNF441, ZNF518A, ZNF525, ZNF600, ZNF644, ZNF654, ZNF66, ZNF678, ZNF708, ZNF721, ZNF83, ZNF845, ZNF92, ZRANB2
